Paper: PMC5453442
Source: Rummagene, which extracts columns of genes from supplementary tables. Genes are given as human symbols even where the study used another organism, and not in the table's order.

Column: pone.0177671.s006.csv--rep
Caption: Reorganized data for quantile regression models.(CSV)  Click here for additional data file
Genes (10): CD8B, SAV1, URB2, LHX3, ROGDI, RBMS2, CD5, URB1, RBMS1, LIM2
